Paper: PMC5522058
Source: Rummagene, which extracts columns of genes from supplementary tables. Genes are given as human symbols even where the study used another organism, and not in the table's order.

Column: oncotarget-08-42173.nxml--Gene_Symbol
Caption: online database, miRecords and a total of 3309 predicted target genes were identified. Then, GSE51**8**  The potential target genes of miR-422a involved in lymphatic metastasis identified by predicting by online database, miRecords and mining of the data from GEO and TCGAFYCO1CX3CR1PHC3IL33BDH2RSL1D1GOT2FANCAPUS7ZNF362PTPREC18orf56ARHGAP11APTCD1CCDC85ATOB2SUV420H1POLR2JARID5BFANCIARHGEF12CISHS1PR2PCDHA9E2F2TMEM130SHROOM4TGFBR2PFKFB2MEGF10YPEL1KIAA0247CC2D2BCOL9A2NHLRC3APLP2ZNF599HTATIP2ATG2BCAMKK1C18orf1SLC16A12LRRFIP2JMJD6C8orf46SEZ6ALG3GPR123SLC34A2TRDMT1ZNF552RAB1ACOX4NBFBXO31BTBD7SORBS1DYRK1AKIAA0494JRKCYCSABCD4
Genes (60): ABCD4, ADGRA1, ALG3, APLP2, ARHGAP11A, ARHGEF12, ARID5B, ATG2B, BDH2, BTBD7, CAMKK1, CC2D2B, CCDC85A, CISH, COL9A2, CX3CR1, CYCS, DYRK1A, E2F2, EFCAB14, EMC8, FANCA, FANCI, FBXO31, FYCO1, GOT2, HTATIP2, IL33, JMJD6, JRK, KMT5B, LDLRAD4, LRRFIP2, MEGF10, NHLRC3, PCDHA9, PFKFB2, PHC3, POLR2J, PTCD1, PTPRE, PUS7, RAB1A, RSL1D1, S1PR2, SEZ6, SHROOM4, SLC16A12, SLC34A2, SORBS1, SUSD6, TGFBR2, TMEM130, TOB2, TRDMT1, VXN, YPEL1, ZNF362, ZNF552, ZNF599
